Paper: PMC12177066 (part 3 of 7)
Gene lists read by software from the paper's tables and supplementary files (Rummagene). Names were converted to human gene symbols, whatever the organism studied; row order is not kept.

Column: 41698_2025_963_MOESM2_ESM.xlsx-Data_09_WTA_DE-Unnamed_16
Genes (2303): PIP4P2, TUBA1C, PTPA, CCDC81, RPS19, ZFYVE27, PSMD7, TOR1A, SRPX, MFNG, STRN3, RPL36A, KRT8, CLTA, STXBP5, TSPO, MTHFD1, FAM20C, TBC1D10C, MUC4, NRIP1, COX5B, PDXK, ATP2C1, ARGLU1, ACADVL, CTHRC1, KANK2, CAPN2, KDELR1, OR5AP2, GSDMD, ARL6IP4, FAM171A2, KLRF2, CRTAP, PDE3A, MED15, GALNT1, PGAM2, PSMC4, SI, FEV, FGF3, ADORA2B, DNAH3, SNAPC1, PNN, JUNB, FPGS, MSH6, MEAF6, LSM14A, ENTPD6, HAS2, C1orf167, MRNIP, TM7SF3, ID1, RPL7A, ESPNL, ITGA2, RPS24, PSMG2, ATL3, NDUFA3, TMEM256, GINM1, MAGEB16, ASRGL1, COL8A1, RIC3, CSNK1E, SLC25A3, IGSF22, REST, ARSD, FAM81A, MTHFD2, PKM, NFYC, LY6K, GSN, EXOC5, BOD1, PLA2G4F, XPR1, COL2A1, TRPM3, SPECC1, PUM1, GPS1, UBA6, QPRT, FAM91A1, RAB24, ATP2A2, RAP1GAP, NUTF2, PDIA4, HOXB13, SKOR2, CTRC, DUSP3, TMPO, CHCHD1, ZNF431, STON2, CENPX, PFDN4, NT5C, ACE2, KRTAP25-1, GDI1, PAIP1, ZFPL1, ITGB1, CC2D2A, TMPRSS15, PFN2, BACE2, CCN1, ATF4, NXF1, CASP12, MCFD2, MAP3K2, RPL8, CAPS, B2M, COTL1, PDE6A, NRN1, RPL24, BNIP2, ERF, HSPA9, HTATIP2, LSM2, SNRPD3, PPP2R1A, JPT2, SNAI2, MYO9B, EIF5, GASK1B, H2AB1, TAX1BP3, SBF1, EIF3G, TIMM50, AEBP1, FUNDC2, HOXD1, TIGD3, CLNS1A, OR2T34, CAMK2N1, BMP1, TGS1, STAT1, IRF4, FUBP1, HAUS4, GP1BA, GRK4, SPSB1, PRDX4, PSMD3, CTNND1, NAA15, CAPNS1, C1orf141, SAMD5, NEDD8, SARS1, ARFGAP1, NDC1, SLC1A5, OR51E2, MED25, YEATS2, SCARB2, PRICKLE2, ZNF253, CDK1, OR10A4, MCM5, CHST11, MXRA7, ACVR1, PDLIM1, EIF1AX, CHLSN, RGS4, VIM, YWHAB, SAMD3, INPP5D, AGTPBP1, HCN3, LRRC55, CBX4, AGTRAP, EHD2, MAP3K11, ICAM3, APOBEC3B, FSCN1, SLCO1A2, FJX1, CD44, RCC2, RUVBL2, FHL2, RAB12, WDR43, IFITM3, CD59, SULF1, ELAC2, FILIP1L, THOC6, CDC42BPB, POSTN, ITGB8, MFN2, CSNK2A3, CALM3, SREBF2, ADNP2, TAF15, DUOX1, DYNLRB2, PRDX3, GDAP1, RPS25, NCKAP1, TMEM134, CAPRIN1, UBN2, HACD2, TEX51, MEX3D, PLOD1, CALM2, KLF9, SAE1, TPI1, VDAC2, CDK18, ITGB4, TKT, HES4, USP14, MMP11, GABRR1, CIT, UBE2S, B3GAT3, PLAAT1, DCSTAMP, PEBP1, TYMP, ZC3H3, PRR5L, PPP6R1, ZNF169, MOG, FBN1, RPS2, CNTNAP3, C10orf71, CCDC152, SYN1, TSNAX, UBR5, BIRC5, NDUFS8, AKT2, TPM1, TRIP6, CTSH, CRYBA1, EIF4G1, MT2A, HDLBP, EPHB2, AMD1, IGFBP2, PLCB3, CDC73, IRF6, YKT6, VAV2, VCP, DCTD, HMGB2, DHRS7C, RASA4, AGTR2, RBBP4, PDHA1, MPEG1, EIF3I, NMU, ACSL3, PDLIM5, EIF4B, STIM1, TPX2, GPR37, NREP, SCFD1, SNW1, FLT4, DPEP1, RPL27A, PFKL, UBE2D3, PPFIBP1, MEP1A, C1QTNF5, KRT15, PHF13, TMEM65, RPS10, SORD, NUCLEOLIN, SLC2A14, LMCD1, DCAF5, BGN, AFMID, GALNT14, MXRA8, SSR3, IGF2BP2, NPC2, PABPC4L, ZNF493, CYP7B1, SLC39A4, UQCRB, SNX6, CYTH1, MNAT1, MRPL12, HMGA1, OPTN, RPL22, TWSG1, TPM3, SLC10A3, XKR5, CD19, PDIA3, ARHGAP45, MAD1L1, MAPKAPK2, LRCH2, FOXJ3, CREB3L1, RTCA, LACTBL1, CAPSL, SLC25A28, NRXN1, FSTL3, MRPL13, NCF4, APOBEC3C, IGFLR1, MYO1C, CCNK, HTRA3, P3H3, HSD17B12, FHL3, PSMD2, OPA1, SFRP2, SNX17, IQCH, ZMAT1, SSRP1, HDAC8, ANTXR1, B3GALT1, CEMIP, ULK3, GPI, SGK1, BMPR2, CCS, ARF3, SNAP91, GNAS, PLXNB2, TRAPPC1, FGF17, PEX2, IGFBP7, PRPSAP1, LUC7L3, KARS1, CCND1, POLD4, SRI, CAV1, TSKU, ANKLE2, HMGN1, SH3BGRL3, OR5H15, YWHAH, SLC6A11, MRPS15, SUMO3, RPL5, CHCHD10, FSTL1, ATAD3A, LAPTM4B, GPR68, ANXA5, MAN2A1, MATR3, CNNM3, PPP1CA, VAX2, PCNX4, RCC1, ALKBH5, INTS8, TMEM179B, ATXN10, TOMM7, CHRNE, SFPQ, CCT5, INSM1, SPINK2, PDAP1, ZNRD2, ATP2B4, USP31, SHOC1, MTFR1, DRAP1, SNTB1, SDHA, CHURC1, SHMT2, UQCRHL, ANKRD13D, SERTAD3, CAMTA1, PLA2G4D, CD63, JOSD1, SH3BP4, JAG2, MXRA5, NDUFB6, EXOSC10, ZPBP2, MYC, SDCBP, IFNL1, LSM6, YARS1, THBS1, MASP1, GOSR1, EIF4EBP1, EGFR, RPL35A, EIF4E1B, HNRNPD, EGLN2, MTA1, CAMK2D, NID2, UBAP2, ONECUT1, PTOV1, SNX5, PCED1B, AGFG1, BANF1, SPINK5, DPP3, AK2, NUP62, PDP2, FAU, OR52H1, TIMP3, ARHGAP23, HAT1, AUP1, RER1, RHOC, CRABP1, PTPRCAP, TAOK1, TMEM68, AADACL2, EFTUD2, OR14C36, RPS11, VASH2, MAGEB18, LUZP1, SMAP1, HNRNPU, ANXA11, CELSR1, KRT19, CCNL2, FBXO34, SDHB, PSMD8, TMEM108, SEC23A, IGSF3, CUL1, SERPINE3, SP100, WNT7A, IVNS1ABP, SHISAL1, PPP3R1, IPO9, CORO1C, MLC1, SEC14L2, ABHD15, NFKB2, POP4, NUP35, PPFIA2, ITGA5, PPP1CC, C12orf75, DAPK3, BCAT1, MYO1B, LRRC41, H2AC11, OR52J3, MASP2, H3-3A, SEPTIN2, SPRED1, SLC22A9, USP10, ZNF706, TNS4, IFI16, SMARCA2, MET, RANGAP1, FGFR3, COX6A1, MRPL11, CSNK2B, EIF2AK4, XRCC6, MAP3K5, GTPBP1, PGM1, ELOC, VANGL1, MYBL2, SETD3, KIAA0930, EIF5A, BHLHA15, TMSB10, COL11A1, MARCKSL1, CLEC4G, CIAPIN1, ARHGAP18, SUMO1, HSD3B7, MEAK7, COL6A1, PHB1, ZNF707, HIGD2B, DCTN3, OLR1, IRAK1, TMX1, GPX1, LOX, FKBPL, SLC43A3, CDC42, TAGLN2, EIF3E, SEM1, SMS, PSMC5, FUT7, MAB21L1, NCK2, ICA1L, SEPTIN11, ADAMTS7, H1-4, POLE4, FAM222B, OR6C68, SPARC, RPL27, ZNF469, RPS5, PLEK2, EBNA1BP2, ACSM3, RELA, GREM1, MARCHF7, CHMP1B, MARK3, SPINT2, AFAP1L2, SRSF4, UBE2L3, EFR3A, TNN, TARM1, VCL, MYL12A, CFDP1, MLXIP, CACNA1A, INTS3, KTN1, PCMTD1, PYGB, TIPARP, DDRGK1, PGK1, RARG, GLOD5, ACKR1, TRIM28, HDAC1, AKIRIN1, TPRG1, SPHK1, TFAM, GSK3A, UBE2N, NR2F6, OCIAD2, MOV10, ZNF132, DCANP1, STAT3, RBX1, UPK2, LRP11, NAA10, CCND2, TMSB15A, BAX, SERINC2, PRMT2, COLEC12, RPN1, CD151, ZNF853, RACK1, ADCK5, RBBP7, PPP1R14C, HNRNPA2B1, ABCG5, FBRSL1, PLXNA3, GTSF1L, MYH9, UBE2E1, DNTT, POLR2K, ASB12, VPS29, GARIN2, PXN, ATP5PB, COL8A2, MSANTD3, SLC47A2, IFFO2, PSMB3, NSG2, HYAL4, SPMIP1, MRPL14, OAZ3, TPSAB1, CLSTN1, CEACAM5, WFDC12, DYNC1H1, HNRNPH3, HNRNPUL1, VN1R1, HNRNPDL, TMEM14C, YBEY, FLNA, CCT8, OR51E1, PFN1, TRIM44, SNRPD2, ARL4C, RPS7, APOM, UBE2Z, PHC2, GLUD1, PSMA6, KCNA6, ANGPTL6, RPS16, THBS2, HTR3B, ROBO2, ECE1, PTTG1IP, CCT6A, ITGA6, CORO1A, FNDC3B, SNX21, ZNF835, AHSA1, FKBP6, SLC25A5, AP2M1, OR51F2, CAST, RPS21, CALHM1, PLSCR4, SNRPG, IFNB1, EMILIN1, PCBP1, DECR1, PIK3R3, EIF4A1, VSIG4, CDC20, SRSF10, N4BP1, HMGB1, TATDN1, ZMIZ2, BLCAP, RPL26, GIT1, PAFAH1B2, COX16, LDHD, PPA1, MT1X, UHRF2, HSPA5, SLC39A13, ZNF483, MORC2, RPS6KA4, DNAJB7, RBBP8, ZDHHC16, NAPRT, LAMTOR1, MARCOL, PAPOLA, SPRR4, HSP90AA1, SELENOW, CYSLTR2, FRY, PTHLH, OR51F1, HDGF, BCL2L13, LMF2, IFI27L2, VIRMA, RBFOX1, GRHPR, ANKRD40CL, DR1, ELF4, SRSF12, STAG2, NUCB1, HNRNPR, POLR3E, STMND1, MRPL20, STX16, FEM1B, AFAP1, AMIGO2, WASF2, SOX9, ANLN, EDDM13, GPC1, KIF2C, PGRMC2, ZNF276, SIRPG, GSK3B, VTI1B, IL1R1, GNB2, KCMF1, SYK, SLC25A39, RTN3, ZYX, H2BC10, TMEM248, HSPA2, PRKAB2, BARX1, P2RY4, HMGN2, G3BP1, CLEC4E, PSMA2, PIM3, SMIM30, HNRNPA3, TMED2, LTB4R, H2AC17, UBE2W, MRPS17, EEF1G, PPP6R3, RAPGEFL1, HSPB7, RPL15, SCD5, COX8A, HLA-B, FLII, DDX18, ZNF573, RAMP1, PRKACA, PTPRF, PDHX, DDX60, GK2, KLF7, DYNC1I2, NBN, GADD45A, EMP3, RABGGTB, OLFML2B, CIMAP1A, MCHR2, XPO1, SYPL1, H4C3, TMEM219, SRPX2, CAMKK2, ACTR3, HNRNPUL2, PRDM16, UPK1B, CNN1, LRATD1, CD99, RPL37, H2BC26, CYP4B1, CCNG1, SF3A2, PYCR1, WDFY4, TRIM47, TPK1, TMEM230, PALLD, SEC61G, PLA2G4E, A3GALT2, TNFRSF21, MRPL49, RDH12, CERCAM, RIC1, SOD1, OR4F17, MFAP5, OAZ1, EIF3M, TMEM47, ADH4, API5, HIPK4, PSME1, SPINK7, CD68, TCEA1, PAICS, APH1A, ATP1A1, LRRC66, CCDC177, FZD7, ZNG1B, KDM1A, ERH, CLTC, PSMD14, CD82, GRINA, MEA1, NRAS, SCAND1, MME, TRIM55, PSMC2, ARHGAP9, MSI1, FAP, XRN2, TRIR, MICOS10, GNA14, GGA2, OBP2B, STIP1, TOGARAM2, MYL6, AKT1, NR4A3, SRSF2, EXT2, FADS3, LOXL2, RGS14, LAT, CYP4F22, KRT27, FLNC, FAAP20, RAN, YWHAE, SCAMP1, EXT1, GPR87, RPL7, DMWD, HSPBP1, DDX17, HOXB7, SDC2, ITPR2, SNCAIP, SAMD11, SLC2A9, ITGB5, EMC10, ACTBL2, TINAGL1, TAF1D, RTRAF, RARA, RB1CC1, NUCKS1, PPFIBP2, ALDH5A1, HPS1, STK32B, UBE2V2, U2SURP, TARS1, COX6C, NDUFV1, CEP170, DDR1, HNRNPF, FBL, HNRNPA0, PPP1R8, EGFL8, ERCC1, DESI1, CNPPD1, HCFC1R1, GRK2, FRMD6, ALDOA, DGCR2, ACOT9, DMAC2, OPN1MW3, HSP90AB1, IRF2, FOXC2, POLA2, OR52K2, ATP1B1, MYOF, TMEM160, PML, UBE2D2, FAR1, IGFBP4, ENDOD1, EBAG9, MS4A3, RPL31, PSMA5, RTN4, PROM2, SNX25, TXNDC17, PSENEN, MOB1A, HNRNPC, C11orf65, ARHGAP29, VPS28, PFDN5, RTKN, IL17A, TENM2, DUSP6, FKBP4, ANAPC11, CCL3L3, LAMA5, C19orf33, LSM12, NOC2L, RANBP2, DST, OR4A16, CPNE3, PLCH2, KCNB1, TANC2, SLC38A5, GNA11, BCR, RPS14, MYL12B, DNAJA1, MROH1, SRSF11, MUSTN1, UNG, TENT4A, TGFB1I1, CA9, YBX1, HSPD1, TEX47, TBL1XR1, OR2A2, PLEKHM2, RPL6, MTF2, OR52E8, UTRN, MDP1, DCBLD1, ATP5PF, HP1BP3, PLEKHF2, BPI, CNBP, CDH3, ITGAV, EYA2, NBL1, NUDCD1, ATOSA, ID2, CEBPG, KCNA3, CALCB, OR10G4, PYGL, SYNPO, OTUB1, PLSCR1, NME4, DPYSL3, SLC25A6, RAD21, STMN1, SELE, DAB2, DDOST, TCIRG1, FBXW7, PTPN11, PPP2R2A, MROH9, SRC, TBC1D3C, DRC2, C5orf58, NUP98, COL5A2, ESYT1, MYO7A, COL5A1, WDR77, FXYD5, RRS1, SH3PXD2B, TBC1D16, PPID, CYSLTR1, ESRP1, RPS3, DDAH2, DHX15, UBE2C, RNF38, FST, SPATS2L, CHST2, CKS1B, RSPO4, LSR, LPL, SF1, MOGAT1, CTBP2, DAD1, C2orf78, IL12RB1, EFEMP2, COX6B1, SLC9A1, ACTR1B, VGLL4, TIMP1, ASAP1, DLX6, MARCHF5, WAS, F8A1, THY1, RNF213, KPNB1, BSX, SLC66A2, SORL1, MCM4, IER2, RCOR3, SEMA3A, HADHA, DEK, LRATD2, HNRNPK, TMPRSS11A, SYNGR4, WSB1, MYOT, E2F4, SOSTDC1, CHST15, CTDSPL, HLA-DOB, NUDC, MYEF2, PDIA6, TGIF1, SAMD14, HNRNPL, PRKCH, MTSS1, ESRRA, COL6A3, BAD, LASP1, RPS6KA3, ZMIZ1, CTTN, NANOGP8, RAP2B, NRDC, ERO1A, SDC4, MT1HL1, EFNB2, TFDP1, GATD3, OAT, ZFY, MTCH1, NRBP2, ISLR, MACROH2A2, DSG1, UBR2, SH3BP1, OR5W2, ARMC9, CIMIP6, NOP56, GLG1, CFP, ZFHX2, SPATS1, RAD23A, NAA20, INPP4B, PRMT1, RTF2, PSMA7, MARK2, PGAM4, IL4R, STK24, TCEAL8, RSRC2, GNA13, SERBP1, HBB, YWHAG, TNFRSF6B, SLC16A10, ANKRD44, TIMM23B, EPHA8, EMD, GFUS, H2AC6, EDNRA, KCNQ2, RHOD, VDAC1, LIMD2, UBA2, HP, OR2W1, ZFAND3, PRDM6, PTDSS1, ALLC, JARID2, HSPE1, IFI6, SLC16A3, MCRIP1, HNRNPA1, AREL1, LDB1, MAX, NMT1, YWHAZ, CBY2, ACTN4, GRB2, IRF2BP2, RBM14, S1PR4, SLC5A8, SF3B2, OST4, PSMD4, SLC52A2, SCP2, C11orf96, MRPL52, PA2G4, RPS15A, CXCL3, RPL13, KLK2, RPL9, SKP2, ESYT3, IL36B, CTSB, ADRM1, VCAM1, AHCY, YIF1A, PTPN14, TM9SF3, ABCF1, ITGB6, MICAL3, FFAR1, RPL10A, CCNA2, COL12A1, PRELID1, EWSR1, RIPK2, VCF1, TMEM239, CELF1, CXXC1, LENG8, SUCLA2, RPGRIP1, CD81, PLPPR4, VPS37B, RALB, ANKRD10, CYB5R3, DMAC1, COL18A1, CLIC1, RPL12, C1QTNF6, CTDSP1, GNB1, BRMS1, TSPEAR, CNN3, NHP2, CAV2, CDC42EP4, MED30, CCDC8, WDR11, TLE5, ITCH, LSM14B, ALDH1B1, NADK, MRPL42, SFR1, P4HB, SEC31A, KIAA1755, LCN10, NOLC1, ARL6IP1, GALNT3, EPN1, PFKP, PSMD11, H1-5, PLEKHH3, CTNNAL1, C11orf42, PDE4C, ISG15, SPARCL1, MT1M, HPRT1, SLC39A12, PHACTR4, RPS9, NOP53, WAC, TPRX1, FKBP3, ANXA7, EFNB1, SPINDOC, SIDT1, PSMB4, KLF18, NFE2L1, CIITA, SH3KBP1, ADGRG1, VAMP3, RPS8, ADH5, PCDH7, ITGA11, NAT9, GNL2, ERI3, DEFA6, PSMB1, DDR2, APOC2, CCNI, VEGFB, PLAAT2, SCAPER, BMP8A, PPP2R5D, TFEB, PBOV1, ETS2, FCMR, MYOG, SMPX, HTR2C, MT1E, NFIB, GOLGA8J, JPH2, CD27, PLXND1, C5orf52, ARX, MANF, ARHGAP1, UBAP1, FAM25A, VAT1, PUF60, RGS9BP, SH3RF1, NAT8, AGRN, ZNF557, ANAPC7, SERPINB11, RPL4, SRP14, VSTM2L, YTHDF3, NPM1, DACT1, RPS4X, PLXNA1, DYDC2, FIBP, MZT1, STK32A, VOPP1, PDCD5, NUP54, ETS1, FTH1, RARRES2, TEAD2, HSFX3, PES1, RSPH4A, CANT1, DDX47, P3H1, SLC27A6, SEC61A1, FN1, GATA6, FKBP10, U2AF1, SIPA1L3, IRF8, LSM8, NIPSNAP2, MARCKS, YIPF2, PRR13, RGS11, EIF3H, STC1, ADSL, DNM1L, RAP1GDS1, XIRP2, TGFBI, VWC2, NEIL1, LPCAT2, HS6ST3, WDR93, PPP1R15B, PPP4C, URAD, HSF1, ZNF563, TMOD1, FGA, COPS5, OR52B6, RPL38, MAF1, HSP90B1, ADAMTS2, SRSF9, PTPRK, FAM114A1, RPS20, NONO, CERS6, PPME1, DLGAP4, SPACA9, PMP22, TOP2A, XPNPEP1, PDGFRB, PROX2, TRA2A, CRIP2, TBXA2R, METAP1, FAM228B, APOC1, SACK1A, DNASE1L3, FBXO15, STOML2, CCT3, BMP8B, ARHGDIA, MMP7, TK1, YY1, SPP1, TESPA1, GBP7, RBM25, DSG2, PDE3B, CUTA, NDUFB3, REEP4, MCM3, TMED9, DDX54, ALG8, RIPOR1, TUBB1, POLR2H, VPS39, GABARAP, MORF4L2, HIC1, CDH11, GNG5, PMFBP1, UBQLN1, PCBP2, ICMT, MKI67, RFNG, ANXA8, PRPS1, EIF2S1, CLIP4, JOSD2, ZFYVE21, TFE3, SNRPC, SRSF6, OR8G1, SYT9, UBE2V1, ZNF691, TLN1, APELA, BNIPL, CDC37, CYC1, PSMB2, CTAG1B, DVL1, TIMP2, NDUFS6, TNPO1, CYRIB, MLF2, RGS10, RASAL1, CTBP1, NCOA7, ATP5MJ, RPL18, RNF19A, ANGPTL2, SUMO2, KLHL5, NLN, MRPS18C, SLC38A10, SMARCB1, TMEM59L, CMPK1, CCDC47, NR1D1, PLEC, RUNX1, ATP5MC3, H2AZ1, SLC35B2, CARD10, COX7A2L, CBX7, VWA7, ZFR, RPL41, UFD1, DPYSL4, ANKRD36, ENOPH1, ASH1L, NUMA1, TMSB4X, RASSF5, ARV1, DOCK3, TRMT112, LHFPL1, CAPZB, ENAH, VPS13B, LCN15, FCRL6, ARMS2, KDM2A, MFAP2, SLBP, AJUBA, RSKR, NBPF14, SSH1, HS6ST1, SLTM, SCARA5, BCAR3, OOSP4B, AP2B1, ZC3H12B, DES, B4GALT1, CD302, BPNT2, SEPTIN9, ACTN1, MAT2A, DHX16, SLC1A6, BAIAP2L1, FIBIN, H2BC11, YIF1B, ITGA3, GARS1, SP2, SGPL1, GTF3C1, KPNA2, TIAL1, H3-3B, DYRK2, JUN, MYO19, SKI, RPL19, NETO2, PPP1R14B, EMB, LPAR6, TRABD, INF2, TAOK2, ATP6V1H, SCAF1, DDB1, EZR, SLC9A9, NDUFA5, ENO1, C1orf122, SCNN1A, NHLH1, FKBP2, ETFRF1, IFNW1, DPF2, NHSL3, ARMC12, MRPS28, PPP4R1, ZNF737, CTXND1, RABAC1, KBTBD6, RPP25, RPS3A, ARFGEF1, RBM4, POLR2A, RND3, TACSTD2, KRT10, GDPD3, ASPH, CA6, CTNNB1, PTPN1, GATA4, MAGEC1, DDX39B, EPB41L2, FLT3LG, SSBP4, PPP1R13L, GRIA4, NLRP3, EIF4A3, OLFM1, PPP1R9B, EMC6, PRPF3, CBX1, DYNAP, ZNF329, BSPRY, CFAP206, TACC2, DEFB127, CCDC88C, PSMB7, F9, ASAP2, KRT1, MAPK1IP1L, DENND3, MARCHF6, SMARCA5, NSD2, ESM1, AK4, TRA2B, EIF2S3B, PDLIM7, PPP2R2D, SLC16A4, MALSU1, LPAR3, DUXA, SKIL, TXLNA, BPTF, OR8J1, LY6E, ITPR3, NDUFB9, RPL11, RAB31, DKK3, IDS, ADAM12, RBM6, ADAM9, SLC7A5, KLC2, TRIOBP, NACC1, FASN, EIF3D, CENPU, SPATA31E1, NAP1L1, FZD6, DOCK5, DIP2B, DNAJC9, TMEM165, ITPA, LGALS3BP, PTGFRN, MAGT1, NET1, MTDH, RNPS1, RPP25L, H2BC17, EME2, ARL6IP5, GGTA1, TOP1MT, ATXN2L, PPP1R1B, CTPS1, ERBB4, AMBRA1, NDUFB8, MIF, SCRN1, CXCL8, CNPY3, COL22A1, AFDN, SELENOH, FRYL, TNFSF10, NCBP2L, RPL34, RPL23, OVCH1, NLRP11, ERCC3, RBMS1, ZFP36L2, MDH1, COL3A1, YME1L1, LUM, MAP7D1, LDHB, ADAMTS18, MEIS3, DDX21, CUL4B, DYNLL2, SIGMAR1, RNF121, WDR74, ANKRD40, TRAPPC3, ABI1, KRTAP5-8, ATAD1, GBX2, CSE1L, CTRB1, VASP, ATP6V0A4, CPSF1, RPS23, PTK2, GANAB, GPN1, ADSS2, C3orf52, RPS27A, PEMT, CDC42EP3, CYP2C19, TRMT9B, MYOD1, RPL36AL, ITGA1, CLIP3, PLEKHG3, KPNA6, TNS1, AIP, KHDRBS1, CAPN1, CCN2, GLS, NPM3, PPIAL4A, SEPTIN7, FAM120A, BUB3, CYB561, PRNP, MYL9, PTPN13, PRKCSH, HDAC7, LZTS2, DLG5, PARK7, GABRP, KANK1, PSORS1C1, GLT1D1, COLGALT1, TUBB, TMEM233, PAFAH1B3, ATP5PO, ARPC1A, RHEB, EEF1D, SHISA9, FGF16, MRPL48, ERGIC1, TAGLN, PPM1A, WDR45B, TGFB1, MUS81, CIC, CYB5D1, VMA22, TSPAN14, LHX8, EVX2, FARP1, PHF20L1, ADGRE1, EMC2, ARPC3, COL4A3, TMED10, IRAK2, TRIO, CIBAR1, CTRL, TIGIT, PAK5, NDRG1, ARMC1, TAF2, ZNF207, RPS6KA1, PACS1, LAMA4, ASPN, ZDHHC8, RPS6, CCDC200, LAMB2, KIAA2013, SSMEM1, MRPS21, KDM4C, PABPC1, RPUSD2, SINHCAF, GDA, MAD2L1, VTA1, TRAF4, SDF4, MRFAP1, ACAA1, IL5RA, ILK, PRKDC, HPSE, CSPG4, PLA2G3, ZC2HC1B, APP, TMEM14B, PTTG1, KLF17, DCBLD2, A2M, RASGRP2, ZCCHC17, MELK, SRP68, ZMAT3, SZRD1, BBX, UGGT1, DNAJC8, RBM47, PP2D1, DCAF12, SHARPIN, ATP6V1E1, ARL2, ANO6, TPM2, RPTN, VAPA, ADAMTSL3, FUS, RNF139, SLC33A2, RANBP1, DERL1, LRRC59, GPR85, CCL21, GSTO1, SYN2, PSMB11, ATG5, PRDX5, VCAN, TNFRSF1A, NOP58, SYNGR2, PRKAR1A, TMTC1, ACTA2, RAB27A, GRK1, CD109, RAB1B, GPAA1, LEPROT, MRGPRX2, RIMS1, IL18R1, SLC3A2, PAGR1, OR56A4, SRRM1, CALML5, MYF6, FKBP1A, PPTC7, LYPLA1, HLA-F, PLEKHA5, MRPS5, PPP1R2C, SLC25A11, CCDC85B, MGAT1, PABPN1, PRRC2A, CRIP1, EIF4E2, CTRB2, SERPINH1, GRAMD4, GATA1, SF3B3, COL6A2, MEX3C, INHBA, MGST3, SHANK2, LAMB3, RCN1, H4C15, IL16, CTSZ, PDPN, POF1B, ATP2A3, ANP32B, AGO2, GALNT9, FASLG, FRMPD4, CD1E, CALD1, ALYREF, ZFAND5, NSMAF, ADA, GYPE, IL20RB, NME2, MMP14, TMCC1, NME1, PILRB, CACNG4, H1-2, OR1L6, AURKA, RBM38, PAEP, PLOD2, EIF3K, TRAM1, BNC2, TM4SF1, PYDC5, ADAMTS12, SNX29, RPL28, HLA-A, ADAM19, OTOR, DRC12, AP3B1, CCL20, TESC, DGCR6L, MSN, PAK1, DDX24, CT47A10, RCN3, PLK3, PTPRU, BCAR1, RPL18A, PICALM, PSMA1, FPR2, ZNF726, CFL1, RAB2A, KRT18, SSX2IP, PAPSS2, RPL30, PKP2, BCAP31, ERGIC3, AURKAIP1, ECM2, SRM, P2RX3, MRPL37, DYNLT2B, MEIOC, SNRPB, XG, SUN2, OR10A2, CDK2AP2, AZIN1, PTGDR2, SAMD4B, SMC6, LPCAT1, NPRL2, IST1, MGP, C8orf82, CDK2AP1, TFAP2D, ATP5ME, VEZF1, CCDC80, H2BK1, TXLNG, COQ9, COL10A1, GTF2A1, IL36RN, PABPC4, PTMS, ENY2, OR7G3, TGFBR3, PDE7A, LRP1, EFCAB13, PDZD9, KRT20, VPS25, LYVE1, SACK1H, TMBIM6, ERFL, ZC3H11D, AP2S1, CFAP251, MALL, DNAH6, GALNT2, JPT1, LCN9, RNASEH2C, GRM7, FZD2, MAD2L2, NUDT21, SNRPF, HDAC9, ARPC5, PDLIM3, UBALD2, TFCP2L1, GALNT10, LGALS3, SNF8, CBX3, DARS1, ZNF524, ZKSCAN7, SOAT1, SNRPA, TMEM50B, CEP55, HEYL, CCL24, DBN1, SLC2A4RG, STK25, KLC1, CRYGB, IGLL5, ERRFI1, AKR1A1, VAT1L, ZDHHC12, RALY, CIMIP7, CERK, VN1R2, TNFRSF10B, ZEB1, SPCS3, ARF1, IFIT1, CCDC69, FXYD3, BCL2A1, SH3TC1, LMNA, LGALS1, LACTB2, RPS29, SUDS3, C1QTNF7, CACUL1, HMGB3, CEBPD, RAB35, OR1A1, CD47, COL1A1, EIF3L, ZNF532, ANHX, PSME2, KCNK2, PRDX1, MRPL15, MON2, ETDC, SIVA1, PRSS23, ANKRD24, OR9G9, H1-0, TREM1, AURKB, SSC5D, STAMBP, NENF, MARK1, UBTFL1, RDH11, DYRK1A, MICAL2, SV2B, XYLT2, PACSIN1, CD46, BLTP2, PSMF1, LIMS3, TOMM40, LHFPL4, WDR1, RRAS, EPB41L1, SUV39H1, ARPC1B, AP3S1, G0S2, MRPL21, MYO10, PRR15, ITGA9, RSL24D1, PACSIN2, TRIM49D2, EXOSC2, PPDPF, PCNA, AKNA, PDP1, LRRC8A, TSPAN5, IDH3B, OR6Q1, PARVA, EIF4A2, PSMA3, RCBTB1, PANK4, AMZ2, ABHD17C, IFNGR2, REM1, SHISA5, SND1, EIF1AD, ATP5MC2, C9orf152, MUC6, LRRN4CL, TSEN34, MDH2, GPBP1L1, SCYL1, AXL, MAN1A2, PDS5A

Column: 41698_2025_963_MOESM2_ESM.xlsx-Data_10_IPA-WTA_Common_DEGs-Unnamed_1
Genes (52): GLS, RELA, STAT3, TNFRSF10B, JUN, AKT1, ALDOA, KRT1, VIM, TOP2A, IL5RA, MMP14, CA9, FN1, CUL1, LGALS3, SDHA, ITGA5, TUBB, IFIT1, PAK1, CD44, IL12RB1, HLA-A, LDHB, MET, ATG5, SUMO1, STAT1, SYK, COL1A1, THY1, TGFB1, PCNA, ERBB4, ACTA2, RPS6KA1, GSK3B, RPS6, HSP90AA1, SPP1, BAD, CAV1, CD63, KRT8, ISG15, SOX9, BAX, POSTN, PDPN, SRC, PTPN11

Column: 41698_2025_963_MOESM2_ESM.xlsx-Data_14_WTA_univariate-Unnamed_1
Genes (176): TMEM229A, TNXB, OLFM3, NAP1L5, VRTN, GNGT1, MUC7, OTUD3, DCUN1D2, LRRC8E, DEF6, FOXK2, DNAJC25, OGFOD2, IGFLR1, TMEM63A, SLC22A7, CRLF2, WDR35, CPA3, PMFBP1, ASPRV1, SIRPG, VSIG2, TMIGD2, OC90, ADIG, OR1J4, DNASE1L3, SLCO1A2, MAU2, SYBU, EGF, ANKRD29, ACSL5, LSS, CBFA2T3, CFAP161, COX7B2, NPIPB2, CGNL1, ZNF266, ZNF749, GRK6, MDFIC2, BATF, GATA2, STIM2, CCDC32, NKRF, SLC4A1, NEFM, PROZ, TUT1, CCDC174, FLT3, CD7, TRPM3, MSLN, GSDMB, BIK, C1QL2, AHRR, ELAC1, FRRS1, PTGFR, TAAR6, PIGG, FICD, PIGO, ATP6V0E2, NLRC3, RAD9A, OR1C1, CENPF, GPR37, CD5, TMEM208, CD19, LCK, TMEM170B, HMHB1, MASP1, ZFAT, WDR97, SPATA13, HSBP1L1, BCL11B, ADRB3, BORCS8, B3GALT4, SNAP91, GON7, CATSPERD, ANO9, CGAS, GLYATL2, OR56A3, ZNF37A, FCRL2, CENPL, SFI1, ZNF280A, PLAC8, TXK, ANG, ZNF596, OR2T8, LIG4, KRT10, B4GALNT2, MMRN1, SPIB, PPP1R1B, C12orf60, SIRPB2, ZNF558, ALDH16A1, OR9A2, CSAG3, MALRD1, TAAR8, PANX3, NDST2, ADORA2A, CIBAR2, PEX1, ADCYAP1, OR8B2, CCR7, MUC4, NCF4, C19orf73, C2CD3, MEF2B, PTPRH, LCE2C, ERP27, OSBPL7, PLEKHG3, SLC25A35, AIM2, RUBCNL, MTMR1, METTL4, TNFRSF18, TSACC, OR51I2, IL4, PCED1B, BICRAL, CA14, SAP25, ASB3, ZBTB32, CXorf58, SOX21, CIART, EDN3, RNF157, LAT, SPINK2, ALG6, C17orf100, RASA4, RBM46, PTGES2, PLEKHH2, CPA6, SULT4A1, PAF1, SCUBE3, C12orf71, BRI3BP, TKTL2, AQP6

Column: 41698_2025_963_MOESM2_ESM.xlsx-Data_14_WTA_univariate-Unnamed_2
Genes (518): PSMG2, TOM1, HNRNPUL2, LAMB1, MYL6B, COX5B, SPHK1, PRDX6, ATP5MF, ZMAT3, VKORC1, DAB2, SH3PXD2A, BNIP3L, SNX4, CD63, ITGAV, YTHDF3, TEAD3, PALLD, BLOC1S1, RACK1, VDAC1, CHI3L1, TMEM165, TNNI2, ATP5F1D, NR2F2, SEPTIN5, FAM32A, QSOX1, TNS2, BPNT2, EIF2S3B, CTSD, CLIP3, INAFM2, SH3PXD2B, ATP6V1B2, SERPINE1, TNS1, ACTG2, EHD2, DPYSL3, DCTD, MYL12A, SNX6, RCN3, RGS4, CHP1, DYNC1I2, MMP7, MEIS3, PDGFRB, LMCD1, COL4A1, ITGA5, PON2, PDLIM3, TAGLN, CALM1, RCAN2, RRAD, ARPC3, SEPTIN11, TPM1, MMP14, ITGA1, SEC11A, SULF1, SFRP2, ZNF106, PKIA, P4HA2, NCOR2, FAP, TXN2, CRHR1, CARM1, PFN1, COL5A2, TMEM200A, CTSB, A2M, TIMP1, PPIB, CTHRC1, TSPAN3, TBCA, OAT, PARVA, RHOC, ATP6V1F, CCT4, BCAR1, COX7A1, SPRED1, FILIP1L, CNP, TAF13, HSPB7, ZFYVE26, SHC1, PRICKLE2, PYCR1, YWHAG, FHL3, TMEM176A, RAB13, UGDH, ST13, DES, NSMCE1, CYTH3, PKM, ATP6AP1, SPG21, BLVRA, NFIC, FN1, CLIC1, FBXO32, NME4, EMP1, HIP1, YBX3, PRKACA, HDLBP, DBI, PDLIM7, SCARB2, PLXNB1, TGFB1I1, COL6A2, CSNK2A2, ACTC1, S100A13, PPP1R14A, HGSNAT, DNMBP, OSBPL8, PLBD1, MCRIP1, SARS1, SMTN, OAF, NOP10, DLGAP4, GSN, MSRB2, GNB2, MORF4L2, SPARCL1, UBXN6, KARS1, ACTR2, TUSC3, ATP6V0C, VGLL4, SNTB1, ARHGEF40, MFGE8, TUBA1C, RPS27L, MAFB, DHRS3, UBE2V1, DSTN, AP3S2, ADAMTS2, DACT3, SEMA3C, EIF3I, CNN3, CAVIN3, APP, DDR2, RIPK2, TGM2, GASK1B, EIF4EBP1, GDE1, TGFBI, LIPA, CD99, SF3B2, PHLDB1, MYL6, ELAVL1, COPS8, GNAI2, GSTO1, OLR1, DBN1, JOSD2, CNOT12, THY1, PCBP2, MRC2, IMP4, SERPINH1, BOD1, SEMA4C, KDELR1, MYL9, SNRPE, MDH1, TUBB, PAIP1, SPP1, CAPZB, RUSC2, AK2, ENAH, RHOBTB3, RHOA, PPFIBP1, FAM20C, P3H1, VTI1B, ADAMTS4, RTL8C, EVA1B, STMP1, ANGPTL2, BRI3, EMILIN1, SRPX2, SDCBP, PLIN3, TSKU, WASHC5, NEB, ANO6, PKIG, DOCK1, TSPO, S100A11, GSPT1, CAP1, BMP1, PTMS, ZNF428, MAP4K4, LOXL1, QKI, SNX2, HP1BP3, FARP1, ERRFI1, STC1, CCT3, APEX1, DMAC1, FEM1C, COLGALT1, ASPH, UBE2E1, TPI1, BGN, FOXS1, IFITM3, PDE4DIP, PAPSS2, CKAP4, CAMSAP2, TMED7, TAX1BP3, TPM4, RAMP1, PPP2R1A, IRF2BPL, TNFRSF1A, LAMP1, ZNF280D, LAMTOR2, LPGAT1, GALNT10, AEBP1, PLXDC1, ZNF362, IPO7, SRD5A3, PAK1, S100A10, THOC7, UBE2B, ATAD1, MAP4, RARB, GPX1, CCDC89, PTK2, PDAP1, PPDPF, INPPL1, AFAP1, ELOB, CEP112, BCKDK, PTTG1IP, SNX3, CLTA, RTRAF, TRPS1, NOTCH2, HEY2, ATP5PD, UBTD2, VPS41, CDK16, ARHGAP1, ASAH1, SORBS3, CDK2AP1, BACE1, KLHDC10, TNNT3, CRIP2, NDUFS7, PLEKHM2, CHMP5, DUSP3, SOX4, MARCKS, POSTN, ANXA11, MDK, RANBP1, PLAU, MICOS10, RNF130, HSP90AB1, CLTC, CNN2, ARHGEF17, PAFAH1B2, CD68, RDX, CERCAM, VCL, KANK2, CTSA, EEF1A2, NNMT, CCT5, HNRNPA1, TMEM204, RAB31, MEMO1, ZNHIT1, TKT, DOCK7, ZNF148, RHOQ, STC2, EHD3, EIF3E, MPV17, HEYL, ZFP36L1, FNIP2, SLC35E1, ACTN1, CHCHD10, THBS2, GNAS, MEF2C, GJA1, DACT1, SCP2, ZMYM4, IGFBP7, MYO1E, GOLGA5, TIE1, MGP, FKBP10, NUDT21, ANAPC11, ACVR1, MYOT, PHC2, DOCK9, SDHB, IL1R1, JAG1, HES4, DEPTOR, CTIF, TM9SF1, PES1, LGALS1, KDELR2, TPD52L2, CRTAP, MXRA5, PEAK1, AKT3, SULF2, RUNX1, OSBPL1A, DCBLD2, NACA, SPARC, NUCB1, MYH9, MMP11, HMGCLL1, MAGED2, SAP18, ZMAT5, FOXP1, ZFP82, TPM2, CALD1, EIF4A1, LAMA4, TNNT1, HSPG2, LRRC32, ZNF524, FLNA, CD81, CRYAB, CYCS, COL6A3, TNFRSF19, CCT7, KCNJ8, GLMP, CLIC4, HSPB1, RCN1, ADAMTS14, RTN4, TXNL1, MT1X, CDC42, MT2A, NT5DC2, OLFML1, LDHA, SERF2, LGMN, TIMP2, BZW2, CTNNB1, MPRIP, SELENON, WWTR1, ANXA2, BIN1, ATP5MK, SPTBN1, FLNC, HSP90AA1, STMN1, GPX4, FBXO28, TLN1, CASP7, NUTF2, COL6A1, VSIG4, SPON2, SMYD3, LRP1, COL5A1, MTHFD1, WDR18, HIC1, C12orf57, RMDN2, LASP1, GPNMB, YWHAE, HNMT, GPI, YBX1, YWHAH, TMEM230, HGS, ACTA2, AP2S1, CST4, PDLIM5, HSD3B7, TCEAL9, RPL8, ITGB1, YAP1, ENC1, CTSL, SERPINB6, MCFD2, RAC1, DAPK3, NAP1L1, APLP2, MIF, NDUFS5, GLUL, KLF6, ZNF703, GDI2, CUL4B, ALDOA, APOE, CALU, F2R, DET1, CD200R1L, SMIM30, PLXND1, VCAN, PLXNA1, SH3GLB1

Column: 41698_2025_963_MOESM2_ESM.xlsx-Data_14_WTA_univariate-Unnamed_3
Genes (146): HSH2D, PYROXD1, CCDC152, ULK3, OR1C1, MSI1, SERINC4, SHH, SUV39H1, PTCHD1, CD247, LRRC70, C9orf50, ESRRG, NHLRC1, CYP4F22, CHST2, TSNAXIP1, SOST, ESPL1, BIN2, ASIP, SMR3A, SPHK2, LAT, GPHB5, CYP2J2, LIMD2, ZNF764, CELF2, VILL, NCDN, RASSF5, SLC16A10, NPC1L1, SMOC1, VSTM2B, CD84, PLA2G4F, ACKR2, MRAP2, HGF, DUOX2, C9orf40, NUTM2F, SOHLH1, INSM1, SERPINB12, PSORS1C1, CAPN3, AKNA, INO80D, TRIM71, OR5D14, TSPAN16, ACAT2, ZNF407, C10orf105, CDK5R2, KCNIP2, POLR3B, EXOC3L4, IRAK1BP1, RIPK3, FCRL6, CBLIF, CEP76, AMT, RAD54L2, ZNF708, INSM2, CLEC1A, ESPNL, HES5, KCNJ13, REM2, MAP3K8, LAG3, CYP7A1, MINDY1, LINGO4, TPPP, OR6C3, FUT1, ITGA8, ABTB1, OPCML, ISM2, CD1E, KPNA5, VWF, HYAL1, NME8, AGXT, EFCAB9, MFNG, ZNF366, ZNF44, HROB, PGLYRP2, RASGRP1, GFY, PLCB2, SLC9A9, ZNF596, EPHX3, DMGDH, F5, DPP4, FOXN1, ANKRD45, CD3D, SASH3, STIMATE, EPHA10, TIMM44, SPIRE2, PARPBP, KDM4D, SPHKAP, AGBL2, PCBP3, CEP131, RPP25, KCNJ11, ZNF112, GCKR, SNX21, FASLG, ASIC3, IKZF1, SLC26A8, SBF1, ELOVL4, KCNN2, PTCHD4, SLC5A8, LMO3, CCDC66, IGSF22, SLC16A12, ZNF576, ANKRD61, CXorf66, ASB9, FAM162B

Column: 41698_2025_963_MOESM2_ESM.xlsx-Data_14_WTA_univariate-Unnamed_4
Genes (418): SCD5, RPL30, TMED5, STMN1, ACVR1, RAB2A, PLOD3, WWC2, ITGB6, RPL24, SLC66A3, NIPSNAP2, CDK6, RPL11, ZNF579, CREB3, RAI14, ARL6IP5, SRI, DYNLRB1, SDF2L1, FAM20C, HIP1, IGBP1, CNN3, KRT18, CD63, SPP1, CLTA, C17orf58, NSMCE2, MAP3K20, TMEM141, COPS5, BACE2, RPL38, MIF, WWP1, FXYD5, STARD3NL, CIBAR1, TGFB1, CDC42, CD109, NETO2, AGRN, SPATS2, TM9SF3, UBE2V1, CHST11, SH3KBP1, RPL5, PTPN12, ENY2, RNF181, CYB5R3, RPS8, RPL10L, BASP1, WRNIP1, HSF1, TBCA, PRDX5, SUB1, GABARAP, ZNHIT6, PAPOLG, BAIAP2L1, PCBD1, DUSP3, KLF7, C22orf39, NRAS, MCRIP1, COL1A1, DNAJA1, PALLD, DKK3, LRRC59, EIF3E, ZNF706, SPECC1, TMEM102, ADRB1, GFUS, RPS5, DECR1, BANF1, TGFB1I1, TMEM230, VIRMA, ITGA2, EIF4EBP1, ANXA5, ZYX, LITAF, RASA1, PPP2R1A, LRATD2, ARFGAP3, CYRIB, CCNG1, ATP5F1E, EIF3H, ATG14, RPL22, LPCAT2, RPL7, EMC2, SH3GLB1, ARL2BP, STX16, RGS10, BLZF1, RPS3A, FSTL1, PEX10, NDUFA3, RALY, SEMA3C, MNAT1, MYL9, SDC4, SNX7, CRIP2, UBAP2, RHOB, DNPH1, TMSB10, ARHGAP12, ECHS1, LGALS1, SEC11A, RPS4X, RPL10A, RPL13, LOXL2, DDRGK1, TM4SF4, MAF1, HYI, FN1, PRSS23, GALNT3, TANC2, CAPNS1, APIP, TAX1BP3, SSR3, SPATS2L, WNT7A, TXNDC17, DCAF13, TPGS2, DDX20, MYO10, FKBP9, TAGLN, INHBA, SHB, VIM, PEX2, DHRS3, OAT, YIPF5, BCL10, FNDC3B, KDELR3, SUMO2, LEPROT, TXN2, SERINC2, PDZD11, RPL35A, GRHPR, FBXO2, MTHFD2, SEC14L2, TIMP1, EXOC2, RAP1A, PFN1, MTDH, PACSIN2, GALE, GARS1, MAD2L2, AP3S1, CFL1, YIPF2, PPP2R2D, RBMX2, UBE2W, POLR1D, FLII, DNAJA2, FZD6, NBN, PDLIM3, RPS19, CNTNAP3, CFDP1, YIF1A, MMP14, CCNI, LY6E, TATDN1, STYXL1, PNO1, PDAP1, LYPLA2, PDLIM7, TPM1, PGM1, ARHGAP21, ARMC10, TMEM65, RPL18, RPS10, CDK14, CETN2, ADAM15, EIF2S3B, RPS24, SLC9A1, UQCR10, TGFBR2, HSP90B1, RPL31, BCAR3, GNA11, RPS23, OST4, P4HA2, TM4SF1, GNB1, TFCP2L1, AIP, MRPL13, RPL8, CHMP2A, NUDT21, RPS20, TRAM1, RAP1GAP2, USO1, OLA1, STYK1, HEBP1, RUNX1, BOD1, HPRT1, PRPF39, TMED7, PDZD8, RPS11, OCIAD2, RPL28, SEC31A, CPNE3, UBTD2, SNAI2, NDUFS8, SAV1, PPDPF, ASPH, GSTP1, PRRC1, UBE2V2, MAGT1, RPL9, CTBP2, RPS27L, AGTRAP, CD59, CMPK1, EGFR, DNAL4, BPNT2, VCL, SLBP, MBTPS1, CDK2AP2, MCC, DMAC1, COL6A2, RPS9, CLIC4, ZFPL1, ITGA5, RACK1, BRI3, WASHC5, EIF2D, MZT2B, ARHGEF18, NTAN1, RIPK2, PTOV1, SLC52A2, ZNF281, RMDN1, HDLBP, MT1M, BPHL, NUTF2, VAPA, GALNT2, CHMP5, FLRT2, EEF1D, ELOC, SERINC3, HCFC1R1, CT47B1, MYL12A, RPL36A, TARS1, RRBP1, TMEM14C, RHOC, GNAS, CD99, TINAGL1, KDELR1, B3GAT3, RPL7A, PAIP1, PLGRKT, VCPIP1, COA8, FHL3, CALD1, SEC61G, CMTM6, ACTN1, DCTD, AXL, OSGIN2, SLC39A14, PLEK2, SPCS3, SNX25, ADGRG1, MFSD6L, RPL35, RTRAF, CAMK2D, SCYL1, ITGB1, DFFA, PKP2, HMGCLL1, LAMTOR2, TCEA1, TGFBI, PDE7A, RPL14, PDIA6, RBM18, FKBP1A, GADD45A, SOX9, NFIB, GRINA, TOMM5, CAPZB, RPL26, RRM2B, VTI1B, RPS14, SERPINH1, HTRA2, PSPH, ANO6, SOAT1, TES, TLN1, MARCKSL1, CAPN2, BGN, ARSD, TPM2, EBAG9, PTK2, BUD31, COX7A2L, JKAMP, GYG1, MPG, NT5E, TTPAL, EFR3A, FAM91A1, ALDOA, SKP1, NAP1L1, SELENOW, YTHDF3, RPL37, CERCAM, EXT1, MAZ, FOXJ3, YBX1, PACS1, NEK6, NPM1, ACD, RPS21, PARK7, TMEM256, CARMIL1, RPS18, ECE1, SSU72, ZNHIT1, RER1
